Paper: PMC11693877
Gene lists read by software from the paper's tables and supplementary files (Rummagene). Names were converted to human gene symbols, whatever the organism studied; row order is not kept.

Column: main.nxml-Table_1-Participant_Coaches
Genes (10): C12orf57, C2, C3, C4A, C5, C6, C7, C9, TCF3, TCF4
